Paper: PMC11137256
Source: Rummagene, which extracts columns of genes from supplementary tables. Genes are given as human symbols even where the study used another organism, and not in the table's order.

Column: fcell-12-1368097.nxml-TABLE_1-RNA-binding_protein
Genes (9): QKI RBM20 CELF1 HNRNPD HNRNPA2B1 RBPMS MBNL1 FUS RBM24
